Paper: PMC4490744
Gene lists read by software from the paper's tables and supplementary files (Rummagene). Names were converted to human gene symbols, whatever the organism studied; row order is not kept.

Column: 12931_2015_231_MOESM1_ESM.pdf-0-Receptor
Genes (30): MMP9, CCR1, ACKR3, MMP1, CRHR1, CCR5, CCR4, CCR9, CCR3, PTGDR2, CALCA, CX3CR1, CXCR6, CCR10, FPR2, SCN9A, CXCR1, CXCR2, P2RX7, CCR8, CNR2, CNR1, CCR2, CXCR3, CACNA1B, CCR7, CCR6, FPR1, CXCR4, VIPR1
